Paper: PMC11467013
Gene lists read by software from the paper's tables and supplementary files (Rummagene). Names were converted to human gene symbols, whatever the organism studied; row order is not kept.

Column: CTM2-14-e70048-s001.docx-5-Genes; CTM2-14-e70048-s001.docx-5-Sequences_Forward
Genes (7): ARG1, ARG2, IL6, NOS2, S100A8, S100A9, STAT3
